Paper: PMC8467098
Gene lists read by software from the paper's tables and supplementary files (Rummagene). Names were converted to human gene symbols, whatever the organism studied; row order is not kept.

Column: genes-12-01348.nxml--Gene_Name
Caption: levels compared to parental cells [119]. Candidate target genes of miR-7-5p are summarized in **Table 3**  miR-7-5p target genesFLRT2VSTM4MAPK4NDFUA4SLC25A37VDAC1-GOLGB1
Genes (8): CRLS1, TMEM65, ATP2B2, AKT3, GLG1, SERP1, SLC25A16, BLOC1S4

Column: genes-12-01348.nxml--Unnamed_2
Caption: levels compared to parental cells [119]. Candidate target genes of miR-7-5p are summarized in **Table 3**  miR-7-5p target genesFLRT2VSTM4MAPK4NDFUA4SLC25A37VDAC1-GOLGB1
Genes (6): VSTM4, SLC25A37, VDAC1, MAPK4, FLRT2, GOLGB1
